Paper: PMC5979354
Gene lists read by software from the paper's tables and supplementary files (Rummagene). Names were converted to human gene symbols, whatever the organism studied; row order is not kept.

Column: ijms-19-01251.nxml--Gene
Caption: A few hotspots have been described and characterized in lymphoid malignancies (**Table 4**)  Mutation hotspots in lymphoid neoplasmsBRAFEZH2IDH2K/N/H-RASMYD88RHOASF3B1XPO1
Genes (7): BRAF, EZH2, IDH2, MYD88, RHOA, SF3B1, XPO1
